Source: Rummagene, which extracts columns of genes from supplementary tables. Genes are given as human symbols even where the study used another organism, and not in the table's order.

Genes (31): APC, ATM, AXIN2, BARD1, BMPR1A, BRCA1, BRCA2, CDH1, CHEK2, CTNNA1, EPCAM, GREM1, MBD4, MLH1, MSH2, MSH3, MSH6, MUTYH, NF1, NTHL1, PALB2, PMS2, POLD1, POLE, PTEN, RAD51C, RAD51D, RNF43, SMAD4, STK11, TP53
Column: v1.xml-Table_1-Gene

Genes (31): BAP1, BRIP1, CDK4, CDKN2A, EGFR, EGLN1, EPAS1, FH, FLCN, HOXB13, KIF1B, KIT, MAX, MC1R, MEN1, MET, MITF, PDGFRA, POT1, RB1, RET, SDHA, SDHAF2, SDHB, SDHC, SDHD, TERT, TMEM127, TSC1, TSC2, VHL
Column: v1.xml-Table_1-Gene_1

Genes (11): AAGAB, BUB3, CTNNB1, EXT1, GNAS, MDM2, PHB1, RAD1, RUNX1, SMARCE1, XRCC2
Column: v1.xml-Table_3-102_Filtered_genes_HPO

Genes (11): AIP, C1S, CYLD, EXT2, GPC3, MEFV, PHOX2B, RAD50, SMAD9, SRP72, XRCC3
Column: v1.xml-Table_3-Unnamed_1

Genes (9): AKT1, CASP8, DDX41, FAN1, HABP2, MINPP1, PIK3CA, RAD51, SUFU
Column: v1.xml-Table_3-Unnamed_2

Genes (9): ALK, CDC73, DICER1, FANCA, HMMR, MLH3, PMS1, RAD54L, SEC23B
Column: v1.xml-Table_3-Unnamed_3

Genes (10): ANKRD26, CDKN1B, DIS3L2, FANCC, HRAS, MRE11, PPM1D, RB1CC1, SH3KBP1, TGFBR2
Column: v1.xml-Table_3-Unnamed_4

Genes (10): ARMC5, CDKN1C, DLST, FANCM, IDH1, NBN, PRKAR1A, RECQL, SLC67A1, TP53I3
Column: v1.xml-Table_3-Unnamed_5

Genes (10): ATR, CEBPA, DROSHA, FGFR2, IDH2, NF2, PRKN, RECQL4, SLC6A17, TRIP13
Column: v1.xml-Table_3-Unnamed_6

Genes (10): BLM, CEP57, ERBB2, FOXE1, KLLN, NQO2, PTCH1, RECQL5, SMAD7, TWIST1
Column: v1.xml-Table_3-Unnamed_7

Genes (10): BUB1, CHEK1, ESR1, GALNT12, KRAS, OPCML, PTCH2, REST, SMARCA4, WRN
Column: v1.xml-Table_3-Unnamed_8

Genes (10): BUB1B, COL14A1, ETV6, GATA2, LZTR1, PALLD, RABL3, RPS19, SMARCB1, WT1
Column: v1.xml-Table_3-Unnamed_9

Genes (15): BLM, BUB1B, CASP8, FAN1, FANCA, FANCM, LZTR1, NBN, PMS1, PTCH2, RAD50, RUNX1, SEC23B, TGFBR2, WRN
Column: v1.xml-Table_4-Gene

Paper: PMC13638338
